Paper: PMC5073923
Source: Rummagene, which extracts columns of genes from supplementary tables. Genes are given as human symbols even where the study used another organism, and not in the table's order.

Column: 13567_2016_Article_388.nxml--Gene_symbol; 13567_2016_388_MOESM1_ESM.docx-0-gene1
Caption: 3 with RefFinder are summarized below and listed in detail in Tables 3 and **4**  Results of four different algorithms for commercial turkey tissue samples of healthy birds or those infected with Histomonas meleagridisGenesTFRCRPL13RPS7VIMHMBSTBPRPLP0HPRT1
Genes (8): TFRC VIM HMBS TBP RPLP0 RPS7 HPRT1 RPL13

Column: 13567_2016_Article_388.nxml--Healthy_SPF_chickens
Genes (5): RPLP0 VIM HPRT1 RPS7 HMBS

Column: 13567_2016_Article_388.nxml--Healthy_turkeys
Genes (6): VIM HMBS RPS7 RPLP0 TBP HPRT1
